Paper: PMC6102368
Gene lists read by software from the paper's tables and supplementary files (Rummagene). Names were converted to human gene symbols, whatever the organism studied; row order is not kept.

Column: fimmu-09-01823.nxml--Cytokine
Caption: clinical trials involving drugs or monoclonal antibodies targeting cytokines or their receptors (see Table **2**)  Overview of the last clinical trials that targets cancer-altered cytokinesTGFβIL-6IL-6RCXCR4RANKLTNF1αIL-17CCL2VEGF
Genes (7): CCL2, CXCR4, IL17A, IL6, IL6R, TNFSF11, VEGFA
